Paper: PMC12408337
Source: Rummagene, which extracts columns of genes from supplementary tables. Genes are given as human symbols even where the study used another organism, and not in the table's order.

Column: 41586_2025_9405_MOESM1_ESM.pdf-3-Unnamed_0
Genes (7): C5, C4A, C2, C6, C3, C7, C9
